Gene lists read by software from the paper's tables and supplementary files (Rummagene). Names were converted to human gene symbols, whatever the organism studied; row order is not kept.

Genes (77): ACTA2 ACTC1 APC APOB ATM ATP7B AXIN2 BMPR1A BRCA1 BRCA2 BRIP1 CACNA1S CDH1 CDK4 CDKN2A CHEK2 COL3A1 DSC2 DSG2 DSP EPCAM FBN1 GLA GREM1 KCNH2 KCNQ1 LDLR LMNA MEN1 MLH1 MSH2 MSH3 MSH6 MUTYH MYBPC3 MYH11 MYH7 MYL2 MYL3 NBN NF1 NF2 NTHL1 OTC PALB2 PCSK9 PKP2 PMS2 POLD1 POLE PRKAG2 PTEN RAD51C RAD51D RB1 RET RYR1 RYR2 SCN5A SDHAF2 SDHB SDHC SDHD SMAD3 SMAD4 STK11 TGFBR1 TGFBR2 TMEM43 TNNI3 TNNT2 TP53 TPM1 TSC1 TSC2 VHL WT1
Column: 41525_2025_Article_508.nxml-Table_1-Gene

Genes (14): APC APOB BRCA1 CDKN2A CHEK2 DSP KCNH2 KCNQ1 MSH6 MYBPC3 MYH7 MYL2 SDHB VHL
Column: 41525_2025_Article_508.nxml-Table_6-Disease

Genes (37): APC APOB ATM ATP7B BRCA1 BRCA2 BRIP1 CDKN2A CHEK2 DSP GLA KCNH2 KCNQ1 LDLR LMNA MLH1 MSH3 MSH6 MUTYH MYBPC3 MYH7 MYL2 NBN NTHL1 PALB2 PCSK9 PKP2 PMS2 RAD51C RAD51D RYR1 RYR2 SDHB TGFBR1 TNNI3 TP53 VHL
Column: 41525_2025_508_MOESM1_ESM.docx-0-Gene

Paper: PMC12218075
